Paper: PMC4532362
Source: Rummagene, which extracts columns of genes from supplementary tables. Genes are given as human symbols even where the study used another organism, and not in the table's order.

Column: pone.0134959.s002.xlsx-工作表1-ACACA
Caption: Abbbreviations.(XLSX)  Click here for additional data file
Genes (24): AGL LDHB PGM1 GPT FASN MCCC2 GCK ACLY GYS1 SDS LDHA GLUD1 ACACB SDHA PDP1 PRKAA2 AGXT SCD IL4I1 PPP2CA ACAT1 PC PHKA1 FAH
